Paper: PMC7812811
Gene lists read by software from the paper's tables and supplementary files (Rummagene). Names were converted to human gene symbols, whatever the organism studied; row order is not kept.

Column: pnas.2007049118.sd03.xlsx-Dataset_S3-Unnamed_2
Genes (179): ABL1, ACKR3, ACSF3, ADAMTS12, ADCY3, ADIPOR2, AGAP1, AGBL4, AHRR, AIF1L, ARAP1, ARHGEF37, ARRB1, ASS1, ATE1, ATF7, ATG16L2, ATP13A3, ATRNL1, ATXN10, B3GNT9, BANP, BICD1, C10orf67, C11orf71, CBFB, CBX2, CBX4, CBX7, CCDC127, CDC73, CDKN1C, CDKN2C, CDS2, CES2, CHRNA7, CIAO2B, CLPTM1L, COL13A1, COL23A1, CPNE2, CPPED1, CPSF3, CSMD2, CYB561A3, DAPK2, DDX19A, DENND10, DENND4A, DLGAP5, EBF3, ECE1, EEF1A2, EEPD1, EFNA3, EPAS1, FAF1, FAM193B, FAM43A, FBLN1, FBXL14, FBXW11, FCHSD2, FGFR2, FLVCR2, GALNT12, GFPT2, GLRX2, GON4L, GRK5, GTF2IRD1, GTF2IRD2, HDAC4, HERC2, HES1, HPCAL1, HSPG2, IFT20, IGSF9B, KAZN, KCNAB1, KIAA1217, KRTCAP2, LIMD1, LSG1, LUZP1, LYRM9, MESP1, METTL2B, MGMT, MRPL36, MRPS10, MRPS22, MRTFA, MVB12B, NAP1L4, NAV1, NDUFA10, NDUFS6, NEXMIF, NFE2L2, NKD2, NOL10, NOTCH1, NPEPL1, OPRL1, PALD1, PAPLN, PDCD6, PDE2A, PEPD, PHAF1, PLEKHG4B, PLLP, PPP1R9B, PRDX3, PRICKLE2, PRKAG2, QTGAL, RAB11A, RNF130, RNF4, RPL3, RPS6KC1, SARM1, SDHA, SERTAD4, SLC12A7, SLC23A2, SLC39A11, SLC6A6, SLC7A5, SMAD6, SMG6, SNAI1, SORCS2, SP3, SPECC1, STARD10, STX16, SUCLA2, SYNPO, TAF1B, TAF9, TBC1D1, TBC1D16, TBCD, THADA, TMEM129, TMEM139, TMEM14A, TMEM216, TMEM230, TNFAIP1, TRADD, TRERF1, TRIM46, TRIO, TSPAN32, UCHL5, UCKL1, UTRN, UVRAG, VAV2, VMA12, VTN, WNT5B, WNT7B, WSCD1, XXYLT1, ZBED4, ZBTB34, ZBTB39, ZBTB43, ZDHHC11, ZFP36L2, ZMAT5, ZNF354C, ZNF512B

Column: pnas.2007049118.sd03.xlsx-Dataset_S3-Unnamed_3
Genes (114): ABL1, ACKR3, ACSF3, ARHGEF12, ASS1, ATE1, ATF7, ATP13A3, B3GNT9, BANP, BICD1, C10orf67, CBFB, CBX7, CBX8, CCDC127, CDC73, CDKN1C, CDS2, CHRNA7, CIAO2B, CLPTM1L, COL13A1, COL23A1, CPSF3, CSMD2, CYB561A3, DAPK2, DENND10, EEF1A2, EEPD1, EFNA3, EPAS1, FAM193B, FBLN1, FBXL8, GALNT12, GFPT2, GLRX2, GREM1, GTF2IRD1, GTF2IRD2, HES1, HPCAL1, IL18BP, KIAA1217, KRTCAP2, LIMD1, LUZP1, MAGOHB, METTL2B, MGMT, MRPL36, MRPS22, MTCH2, NAP1L4, NAV1, NDUFA10, NDUFS6, NEXMIF, NFE2L2, NKD2, NOL10, OPRL1, PALD1, PAPLN, PDCD6, PEPD, PHAF1, PLEKHG4B, PLLP, PRDX3, PRICKLE2, PRKAG2, PUSL1, QTGAL, RAB11A, RABL6, RNF130, RPL3, RPS6KC1, SARM1, SLC12A7, SLC39A11, SLC7A5, SMG6, SNAI1, STARD10, STX16, SUCLA2, SYNPO, TAF1B, TAF8, TBC1D16, TBCD, THADA, TMEM128, TMEM14A, TNFAIP1, TRERF1, TRIM46, TSPAN32, UCHL5, VAV2, VMA12, VTN, WSCD1, XXYLT1, ZBED4, ZBTB34, ZBTB38, ZBTB43, ZNF354C, ZNF512B

Column: pnas.2007049118.sd02.xlsx-Dataset_S2-Dataset_S2
Genes (55): ATF4, ATF7, BATF3, BHLHE41, CREB3, E2F4, EGR2, EGR3, ELF1, ELF4, ELK1, ELK3, ELK4, ERF, ETS1, ETV1, ETV2, ETV3, ETV4, ETV5, ETV6, FLI1, FOS, FOSL1, FOSL2, FOXB1, FOXC1, HSF1, JDP2, JUN, JUNB, JUND, MEF2C, MLX, NFE2, NFYA, NFYB, PLAG1, POU2F2, RFX2, RFX3, RFX4, RFX5, SP4, TEAD1, TEAD3, TEAD4, TFE3, TFEC, TP53, TP73, USF1, XBP1, ZBTB33, ZEB1

Column: pnas.2007049118.sd04.xlsx-Dataset_S4-Unnamed_26
Genes (8): ABL1, CBX4, IGSF9B, ITIH5, NINJ2, NTNG2, TBC1D16, WNT7B

Column: pnas.2007049118.sd04.xlsx-Dataset_S4-Unnamed_27
Genes (21): ADCY3, CD9, CDH23, CPLX4, DLGAP5, DPYSL5, DRC11, FBXW11, HES1, LMX1B, MESP1, MMD2, PRDX3, SIX6, SORCS2, SP3, SPECC1, TMEM14A, TMEM184B, TRIO, WNT5B
